Source: Rummagene, which extracts columns of genes from supplementary tables. Genes are given as human symbols even where the study used another organism, and not in the table's order.

Genes (5): ATP1A1, CADM3, NEFH, SCO2, SORD
Column: 41467_2023_39306_MOESM4_ESM.xlsx-Data_1-Gene
Caption: test of MAVERICK’s ability to prioritize causal variants on novel disease genes, we used **1**  Supplementary Data 1

Paper: PMC10345112
